Paper: PMC2945901
Source: Rummagene, which extracts columns of genes from supplementary tables. Genes are given as human symbols even where the study used another organism, and not in the table's order.

Column: v1.xml-Table_3-Gene
Genes (8): FGFR2, FGFR1, FGF10, AXIN2, FGF18, FGF7, FGF3, CDH1
